Paper: PMC6036618
Source: Rummagene, which extracts columns of genes from supplementary tables. Genes are given as human symbols even where the study used another organism, and not in the table's order.

Column: v1.xml-Table_1-Gene_symbol
Genes (30): APC, ATM, BRCA1, BRCA2, CACNA1G, CCND2, CD44, CDH13, CDKN1B, CDKN2A, CDKN2B, DAPK1, DLC1, ESR1, ID4, MGMT, MLH1, MLH3, MSH2, MSH6, PAX6, PMS2, PTEN, RASSF1, RB1, SFRP4, THBS1, TP53, TP73, TWIST1
